Paper: PMC11845589
Gene lists read by software from the paper's tables and supplementary files (Rummagene). Names were converted to human gene symbols, whatever the organism studied; row order is not kept.

Column: 41537_2024_550_MOESM2_ESM.xlsx-Table_S6-Unnamed_2
Genes (79): BPTF, C1QTNF4, RMC1, CDC14B, ZDHHC24, ZNF646, TGFA, NMUR2, DPY19L3, GPX1, CTSF, PHTF1, SLC35F6, GOLGA1, CEP192, RNF8, ZNF668, ATP2A1, CSNK1G2, NPIPB7, ZFYVE21, MAP3K3, RNF2, MAPRE3, CANX, UBE2Z, MYO1H, CHRNB1, DDX42, ARPC5L, NFATC2IP, EIF3C, P4HTM, SLC1A4, CLN3, CGREF1, HLA-DQA2, ZDHHC5, HPCAL4, DALRD3, DCC, NPIPB9, SMARCD2, SNF8, CACNA2D4, ATP5MC1, SNX32, AFF3, CSDC2, KPNA2, SCAI, ZNF641, MEI1, EDEM3, FAM180B, HSPA1L, NEGR1, TEX15, NICN1, PARP8, POLR3H, C17orf58, GIGYF2, NPC1, SEMA3F, BBS1, ONECUT1, BMP8A, SAXO2, KAT8, ISLR2, OLFML2A, ADCY3, SULT1A1, AMT, RABEP2, RNF180, TUFM, VKORC1
